Paper: PMC6368841
Gene lists read by software from the paper's tables and supplementary files (Rummagene). Names were converted to human gene symbols, whatever the organism studied; row order is not kept.

Column: peerj-07-6397-s001.xlsx-mRNA_up-regulation-The_list_of_mRNAs_whose_expressions_were_up-regulated_in_tongue_squamous_cell_carcinoma
Caption: FDR <0.01, 717 (38.40%) up-regulated and 1,150 (61.60%) down-regulated genes were identified in TSCC (**Table S1**)  The list of DEmRNAs  Click here for additional data file
Genes (700): ATP8A2 NTMT2 ZBTB32 ZBP1 ADAMTS2 PIF1 AMIGO2 SULF1 IZUMO1 CXCL11 CCL18 RTP3 FEZ1 FOXH1 MAGEA10 KNG1 ZP4 CCNA1 COL22A1 LAG3 UCN2 GJC1 OLR1 NR5A1 ACAN PDPN TLL1 LIPC TCF24 TREM1 DUSP9 PDZK1 HOXC10 ZFP42 CA9 SH2D5 F2 KIF12 PCDHGC5 BGN TLX2 PI15 RBP1 ZFP92 COL8A1 HERC5 H2AC4 CTHRC1 ALPP TRIM15 SPOCD1 ORM1 RSAD2 PTPRR ITGA6 EN1 HSD17B6 HAP1 PXDN ITGA3 ITGA5 CARD18 IGFBP6 GOLGA6L7 COL11A1 CXCL10 SYNGR3 JPH3 PRAME MMP1 ACTL8 FOXB1 POU6F2 CDH11 RETN NKX2-1 HAPLN1 STPG4 ASIC2 PADI3 C6orf141 CGB3 FAM178B MAGEA6 MAGEB2 FOLR3 WNT2 TNFSF4 TFPI2 EN2 MAGEA9B TSPAN10 NOX5 NELL2 CCNP ANKRD34B CSMD3 CERCAM ELAVL2 KLF7 PRSS51 DCSTAMP EMILIN1 IFI27 ESPNL MMP14 TEX29 ANXA13 HMGA2 TOX2 PNCK SMC1B JAML PMEPA1 WNT7A IGFL2 GFI1 MMP9 COL5A1 PLA2G2F STK31 PROCR SLC11A1 CSAG2 GRIA3 ADAM12 FIBCD1 ROS1 CLMB CD276 HOXA9 TINAG LAMP5 COL6A1 PTGS2 KPLCE LHX9 HOXA10 COL10A1 ZP1 COL5A2 NTRK1 IL11 NKX3-2 RCN3 AEBP1 HOXA1 SYNGR4 RPE65 KCNE4 P3H2 RASGEF1A NTSR1 TSKS FADS3 MMP10 HES7 FN1 PLEKHG4B APELA AADACL3 SYNDIG1 ONECUT1 SALL4 SHOX2 CTSE ONECUT2 NID1 PTK7 NPSR1 CRYGC BMP1 CPA6 TMEM26 MGAT5B NPBWR1 FAM163A FOXL1 BHLHE40 GDPD2 FBXO39 ARL14 IFNE VCAN P4HA3 MAGEA1 COL12A1 FOXI3 SPANXB1 APOL1 FGG SOX1 LUM DNMT3B CSPG4 AQP9 SCUBE3 KRT82 PAX5 HTR2C CGB8 LAMA1 C11orf87 EMX1 ALPG DRD5 FOXD1 HOXC9 OBP2A H2BC17 WARS1 C7orf33 EIF5A2 KRT79 GJB7 DLL3 SOX11 ZNF114 SNAI2 CCL11 FPR2 SH2D4B TSBP1 PPP4R4 ADAMTS15 HOXC6 ITGA11 GOLGA6L6 CD70 MAGEA11 CALB1 SNX10 MCEMP1 SIGLEC15 SLCO1B1 RAB3B CDX1 CELSR3 GREM1 CFHR4 FCGR3A HOXC12 PIEZO2 GAD1 SLC15A3 GBX2 OR1J4 LHX2 RAB42 SLC22A1 IFNL1 CCN4 ADGRE1 THBS2 COL4A2 LRRN4 PLEK2 KRTAP10-2 STRA8 CCIN CBLN2 PLAU ZG16 COL4A6 PSG5 ICAM5 GRIN2D MYBL2 DSCAM DDX60L CSAG3 MMP19 SPDYC ADAMTS14 HAS2 SLC24A2 CYP27C1 GNLY SUN3 ADAMTS6 GSDME COL27A1 LPCAT1 DHRS2 ETV3L IGF2BP1 SGIP1 CNTNAP2 APOC1 KIF26B ASPRV1 KRTAP19-1 NT5E OLFML2B MICAL2 MMP8 HKDC1 TRPA1 FSD1 SSX1 KLK5 OR2B6 RXFP1 LRRC15 COL6A3 GPR176 NUTM2F HOXA11 HTR1D FBN2 USP18 IFI6 ZAN MFAP2 ACOD1 H2AC13 CILP2 GARIN1B AFP PCSK9 GNGT1 FRMD5 CFAP251 SULT1E1 DLX2 TM4SF19 LHX1 MMP12 HOXD10 CSAG1 DMP1 RBM46 MAGEC2 AIM2 ANXA10 MAGEA3 SERPINA10 MAGEA12 HOXB13 SCG5 IFIT2 LYPD8 CASP14 CTSV C19orf84 H3C2 CXCR1 DLX6 CCL26 H1-6 HOXA7 GAL SYCP2 LHX3 HMX2 KLF17 TFAP2E EVA1A PNPLA5 SP8 PTPRN ADGRD2 NKX6-1 CLC ZIC2 SOX30 PLOD2 CDH4 CMPK2 CT45A10 ODAPH C1QL4 HOXD13 FGL1 CSMD2 CHRNA6 NFE2 RFX8 SERPINA9 LBX2 HOXD1 LHFPL5 PNMA6E STAT4 HOXA13 P3H1 CLEC1B SPRY4 SERPINE1 GOLGA6L22 CENPA GDF6 COL1A2 HOXD4 AJAP1 HOXA6 FNDC1 CHST11 CREG2 COL3A1 NOTO HOXD12 NID2 PHF24 OASL WFDC12 PPEF1 FAP COL5A3 MIOX IFIT3 CXCL9 BMP8A CLMP PLA2G7 IGF2BP2 MYO3B SERPINE2 FADS1 ELOVL3 HK3 TRIML1 COL6A2 HOXC11 PROC CNGB1 DCBLD1 FADS2 E2F1 FGA CCN6 C1QTNF6 HDGFL1 CD80 PLCXD2 H3C8 KLHDC7B FOXL2NB LHB CCL7 SLC5A12 ALB EPSTI1 ABCC2 MMP13 IFNL3 HOXB8 FXYD5 NGB PLAC1 SLC2A6 ADAMTS20 LILRB4 VSTM1 IGFBP1 NLRP7 STEAP1B ARTN LOXL2 AMZ1 ADAMTS16 KIAA1549L CBY2 TNFAIP6 COL7A1 SLFN14 KRT37 GPC2 SPANXC BRDT AMTN HOXC13 C9 KCNK9 DISP2 APOC3 FKBP10 RNASE10 TREM2 CXCL13 CTAG2 NOX4 COL13A1 ADAMTS12 INHBA SOHLH1 WT1 SFRP4 FOXC2 CEP55 ZFR2 HOXC4 GPR39 ENO2 CAV1 THSD1 PLPP4 DISP3 APOA4 APBA2 ERVV-2 SPOCK1 VEGFC LINGO2 MOV10L1 TREML4 EPO DMRTA2 HOXB7 HTR7 H2AC14 HOXC8 KIF3C IFI44L PAEP MEFV APOH LTBP1 LY6K HRG COL16A1 IL2RA SPP1 PPBP AMDHD1 SPARC THY1 NICOL1 TM6SF2 GPR50 HTRA3 CNGB3 COL4A5 IL24 SH2D2A HORMAD1 FZD2 TERT CHRNA9 NLRP10 CDKN2A SLC6A7 COL4A1 CLDN6 TNC TDRD6 EPHB2 GTSF1 ZIC5 TENM3 PDCD1LG2 POSTN SLC22A11 FGF19 SOST NLGN4X VAX1 KIF14 HHIPL2 ISG15 ORM2 CLDN14 NXPH4 GATA4 TENM2 IGF2BP3 SERPINH1 PTHLH TTYH3 SCN9A EPYC TH MYO7B STC2 TMEFF1 DNAH17 IFNK NETO1 C1QL1 ADTRP GBP5 GAST TRIML2 NPW A4GNT C1QTNF12 NT5DC4 MYL4 HOXB9 LAMA3 RASGRF1 ADAMDEC1 PSG6 TMEM278 PLPPR5 MYBPHL ROR2 CCDC194 DMBX1 FOXE3 CGB5 CLEC12A CHST2 TMEM52B HOXD9 ARL14EPL CDX2 GUCA1A USP17L1 SLCO6A1 SLC6A2 ADAMTS7 HOXC5 MIXL1 SALL1 CAGE1 POU4F1 RAG1 KREMEN2 BCAT1 NECAB2 FGB MATN3 RTBDN B4GALNT2 ATP8B3 C20orf141 MROH2A SATL1 NGF SYT16 B4GALNT1 CAMK2N2 FST HTRA4 LAMC2 FGF5 BST2 IBSP FOXL2 CSF2 NRIP3 DKK1 RXFP3 CST8 MAGEB6 SDS CACNA1B IFIT1 SCNN1D ZNF469 OR2L2 GOLGA6L2 GPRIN1 TGFBI SLC17A9 KRTAP4-1 XAF1 EPHA8 COL2A1 FAM133A ONECUT3 MMP3 IL37 TBX18 F2RL2 SLCO1B3 CYP27B1 ASPN SHISAL1 NTM CPZ IL12RB2 MMP11 MYL7 LHX5 MSC GPR158 KHDC1L ZPLD1 GUCA1C APOE DPF1 CPXM1 EXOC3L4 KRT9 LAIR2 MAGEA4 DLX1 COL1A1 IFI44 BEND6 HHIPL1 HOXD11 SIGLEC12 FSTL3 KRT10 CEBPE GLIS1 RGS4

Column: peerj-07-6397-s001.xlsx-mRNA_down-regulation-The_list_of_mRNAs_whose_expressions_were_down-regulated_in_tongue_squamous_cell_carcinoma
Caption: FDR <0.01, 717 (38.40%) up-regulated and 1,150 (61.60%) down-regulated genes were identified in TSCC (**Table S1**)  The list of DEmRNAs  Click here for additional data file
Genes (1135): BPIFB3 GJB1 CNTFR CYP3A5 GPD1L SPAG6 SMIM31 GPIHBP1 ADAMTS19 FAM47E CACNA1S MYH6 PLPP7 AMY1A KRTAP9-4 TXLNB TMEM61 CTNNA3 ENPP5 CFAP276 DNASE1L3 C1QTNF7 MUC5B MAPT HCAR1 KLHDC8A AZGP1 TMOD1 ELANE NSUN7 NKAPL TAC1 SCEL PLIN5 TEKT1 NXPE4 ODAM CFAP107 CCL28 KLK15 SCGB3A1 ANKRD2 RGS9BP SLC2A4 TACR1 PDE11A C11orf16 MYOZ3 CRYAB SSTR1 PLEKHS1 AGR2 ALLC MSMB DNAI7 ANGPTL5 CLDN17 ATP6V0A4 CHRDL1 SLC25A34 PI16 BCL2L15 CHST6 CFTR EFHC2 IL5RA SLC1A1 LRRTM1 IL36A AMY2B RSPH1 SAXO2 DNAH7 EFHB ETNPPL PDE6A NEURL1 GJC3 FGF20 GP2 TMCO5A ODAD2 PERM1 ASPA CFAP210 SPAG8 YIPF7 CFAP299 MUC6 SPRR3 SLC6A1 MYH7B TNNC2 KRT85 NEK5 PPP1R3C SLITRK5 ANKS1B ALPK2 COBL KLHL34 FRMD3 MYOM1 HHATL PHYH PCDHAC1 LDB3 C9orf152 AQP5 LMNTD1 KNDC1 PRH2 MYL1 AGTR2 ASB12 ERICH3 PRB2 ART5 SPEF1 RNF157 ZDHHC15 CROCC2 LRRC14B SFRP5 TMEM232 KLHL41 GJD4 PLAC9 SOWAHA FBXO15 PPP1R36 HEPACAM2 DNASE2B C6orf58 PRR32 SIAH3 KCNC1 MUC20 SLC4A4 SYPL2 CYP4F12 TMEM238L CLU NPY1R GRM5 KCNA1 KRT84 IDI2 TSNAXIP1 BRINP1 FOLH1 LMAN1L CHDH ACSS3 CCDC170 IL1RN MFSD6L C10orf71 COX6A2 PKHD1L1 CSN3 CIMAP3 GRIK3 LMO3 KCNT1 PPP1R42 KLK13 C1orf141 SAMD13 STATH HTN1 RIBC1 EPPIN HLF CHST9 SNTN ENPP3 CLCNKA MROH9 TEKT4 MLIP NEU4 CIBAR2 CFAP77 PCDHA12 VSIG2 TMEM143 MYADML2 DMD FHL1 FAM81B DNAH12 MYH13 DYNLRB2 OGN TTC29 CAV3 ZBTB16 CIDEC LOC102723475 KRT3 DNAI3 MYH15 ASB16 LRRC26 UGT3A1 MGP CHI3L2 KIAA0408 DCDC2B RAB17 CFAP43 SPMIP6 IL17A MGAM2 ARHGEF38 AMPD1 CLUL1 TNMD ESRRG NEB ABHD1 RSPH10B2 EPS8L3 CFAP46 CDH10 PRB1 SMR3A SLC27A6 OBSCN MYBPC2 MAP3K19 TMEM52 KRT40 AKAP19 CAPN6 SLN MAP1LC3C B3GALT1 CALML6 SMIM5 SCIN PDE4DIP ELF5 ACSM3 TMEM190 C16orf89 USP13 CLIC5 KRTAP11-1 TMT1A DNAI2 DRC5 PRR15L CCDC17 KLHDC7A FAM216B CA4 RIMS1 TESC CNMD DUSP29 GSTA2 CYP11A1 TNNC1 AHSP ACER1 RHCG SERPINI2 SLC36A2 SORBS1 NDRG2 EXTL1 CLDN10 LRRC2 DYDC1 DLEC1 TMEM212 ACTA1 ANK1 HSD11B2 RGN HOATZ PITX2 RP1 RSPH9 FAM47E-STBD1 CHRM1 GPD1 MLPH CLEC3B SH3BGR PLIN1 ZDHHC22 CFAP91 EFCAB12 ART1 FUT3 VGLL2 ENPP4 MAL ENO3 MYOT STAC2 SRD5A2 ZG16B DLG2 FGF12 FOXJ1 ALDH1A1 TRARG1 SCARA5 CIMIP5 WNK4 MYLK3 GABRA4 CDHR4 CA6 NCMAP AKAP14 DPP10 IL26 GLYATL2 WDR49 CFAP161 MYH4 C10orf90 PGCKA1 ASB14 TOX3 NME5 SPX CCDC63 CFD NTRK3 DNAH6 CXCL17 GAS2L2 C1QTNF9 GPR101 ANK2 KRT33A CCDC197 GCNT3 MUC15 PFKM CFAP100 GPX3 HS3ST6 ASCL3 ATP1A3 AZU1 TRIM31 CFAP90 RSPH10B GAS2 SLC5A5 EDN3 EGF KBTBD12 CAPSL RPL3L KRT24 DDIT4L SMCO1 MUSTN1 LSMEM2 PLN MYL3 MT4 FYB2 CLCA4 DRC2 PIERCE1 CA1 DGKB DRC1 C5orf46 GNA14 RSPH14 SEMG1 SMYD1 CFAP95 RNF150 PPDPFL CFL2 LTF FABP12 LRRIQ1 KCNJ16 PIRT TRPV6 SPATA4 BARX2 KCNA5 JPH1 PYGM SLC6A4 RALYL ZP2 PLCB4 MYH11 ODF4 PRB3 KRTAP13-2 TCHH CST5 TMEM38A C8orf34 BSND MYO5C MUC16 TF SPINK9 PRB4 FOLR1 BEST3 TTLL9 CFAP61 DEPTOR KRT23 SLC28A1 RPRML SPINK13 TMEM132C HBA1 PRR27 TFAP2B FABP7 CDC20B DNAAF6 TEX26 SHISA9 IL22 SLC38A3 XIRP2 PGPEP1L GRIN2C CCDC78 CCDC33 LRRC20 NOSTRIN TMEFF2 TNFRSF11A KCNB1 CKMT2 CFAP141 ITLN1 LRRC38 TTLL10 SEC14L3 LSMEM1 TYR CRISP3 CCDC110 SLC16A7 DUSP26 GDF15 CLPSL2 CCL15 NRG3 ADRA1A PRR4 CLCN4 KRT78 C6 GYS2 ARFGEF3 CLDN4 ARSF HYDIN KCTD8 BPIFA2 SMTNL2 CYP4B1 PDCL2 PRSS1 BPIFB4 TEX55 CA8 ATP13A4 MT1A RPTN ARPP21 AMY1C CAVIN2 GRB14 PROM1 BPIFA1 ODAD3 MDH1B GATM GPR12 SHISA6 CIMIP1 FADS6 MUC13 NR3C2 DMBT1 TFF3 VWA5B1 MAOB OXGR1 KRT39 LACRT SEMA3E ADH1B DYNAP PGM5 TMPRSS11A SLC24A5 SLC9A4 CLVS1 KLK1 PLAAT5 SLC5A8 ABRA HBA2 SFTPA2 ALDH1L1 ALOX15 CYP2F1 PPP1R1A LMOD3 ATP2A3 SH3BGRL2 KRT33B ENAM KBTBD13 LRFN2 KCNC2 UNC13C KCNJ13 ALKAL1 CCER2 GADD45G AADACL2 ENDOU CEACAM7 FUT6 SCRG1 SLC16A6 MPO CABCOCO1 LMOD1 SERPINA5 ANKRD53 ANKRD23 LCN6 CAPN14 ASB2 SEC14L5 KIAA2012 CADM2 SPATA18 TLCD4 C11orf97 KRTAP13-1 NPPC LDHD MYBPC1 SCN2B TGM7 FITM1 TRIM54 AQP7 STOML3 STMND1 ASB4 DRC3 DEGS2 HOPX LBX1 SLC9A3 C14orf180 LCN8 RGS7BP LRRC74B FRMPD2 MT1M SGCG GRIA4 TECRL AMOT NME9 SCGB2A1 ENO4 B3GNT6 ANKRD35 FAM3B CRHR2 LRRC39 SHISA3 ART3 HPGD MLANA CIMIP6 KIF19 SLC34A2 LRRC3B ASB11 DNAJB13 SYNM BPIFB1 MUC5AC LRRC18 SCGN OSTN HNF1B CFAP221 FLACC1 HSD17B13 PTCH2 LRTM1 COQ8A IL17F MB RSPH4A KCNA4 ENTPD8 DNAH3 SCNN1B TMEM210 EMP1 CFAP65 HIF3A SPINK8 PAQR9 WFDC6 UGT1A8 RBM24 MYH7 TLX1 EYA2 CAMK2B BHLHA15 NUCB2 HBD LRRTM3 EEF1A2 A2ML1 FXYD1 HJV DNALI1 KLHL32 CST1 AMY2A CFAP45 POLR2F AMY1B DCDC1 CCDC160 ERN2 PADI1 ETV1 OPRPN FRZB TSPAN8 ADGB OSR1 DRD2 ALAS2 UNC45B PHKG1 FGF10 PLPPR3 NOS1 TNNT3 APOBEC2 PPIL6 ECT2L FBXO40 TRIM55 PCP4 ADPRHL1 RBFOX1 DNAAF1 PRSS33 DNAI1 CHRNA10 TMPRSS2 STAC3 CRACR2A S100A1 CFAP47 HID1 VSIG8 CKM CYP2A13 TBX15 MYH2 LRRC46 PADI2 FNDC5 CIDEA PKIA MYRIP AADAC WFDC2 GLYATL1 TREH TNFRSF19 ITGB1BP2 FAM174B ZMYND12 DNER CRISP2 C22orf15 SLC25A4 PLCXD3 CATSPERD PACRG CFAP73 ROPN1 SLC44A4 RRAGD EFCAB10 MYF6 ADIPOQ DLK1 TNNI2 CDH20 GREM2 GBP6 NMRK2 FABP3 UCP3 IL19 RGS22 DHRS7C SMR3B CDHR3 CAP2 TNNT1 TIMP4 CEACAM5 MSTN PRH1 PTN SCN1B SYNPO2L SPDEF PMEL RNF224 MYOM2 TNNI1 ACADSB WDR93 CMYA5 DNAH9 TCAP FGF6 CCDC81 AGBL1 FDCSP GALNT13 ATP4A SPINK5 LHFPL7 PCDHA11 DPP4 METTL21C PRKAA2 CYP4X1 NOS2 TUBA4B LRRC10B RIIAD1 TCN1 CAPN3 NKX6-2 ACACB DLGAP2 PPP1R3A PRSS27 ASB15 FAM180B STK33 CAND2 CGNL1 CFAP206 TTC16 FBP2 ANKRD66 IL17D REDIC1 MUC22 GMPR HBB ASB18 ODAD1 CCDC60 TRH TRDN SPRR2F SVOPL OMG PLIN4 KLHL31 THRSP CRYM KRTAP1-1 ICA1 MUCL3 CAPS CEACAM1 PDK4 TEKT3 CLDN8 TTLL6 TLE2 APOD GAMT AGFG2 CIMIP2B DNAH10 LHFPL1 GSTM5 TJP3 TYRP1 PAIP2B UGT2B28 MORN5 APOBEC4 TBX10 KLHL14 MT3 DUOXA2 CALHM4 FAM3D ROPN1L COX7A1 VWA3B MYOC TMPRSS11B SMAD9 KRTAP3-2 FAM25A LCN1 ADCY8 MYLK4 LRRC71 ZNF648 SCGB1D2 TSPAN19 KLF15 GADL1 WNT8B MAP6 DKK4 SPEG GPRC6A ACTN3 MUC4 CATIP SPATS1 NBEA ODAD4 RIMS4 CSN2 VIP KCNJ3 MS4A8 OGDHL HS3ST1 SCGB1A1 GAPDHS PNPLA7 PCDH20 WIF1 MLXIPL AQP4 NXPH1 CST2 PIP5K1B LYZ NHLRC4 WDR38 PSCA LRRC31 LRRC43 SCN11A GNG7 FHIT PRKN KLHL33 MYL2 CASQ1 NT5C1A ARMC3 TRIM49C LMOD2 SLURP1 MYLK2 TCEAL6 LGI1 ADGRG2 HTR3B DRC7 SPINK7 ATP2A1 TPPP2 CAMK2A TMC5 ECRG4 SMTNL1 CD300LG CCL14 DTNA TCEAL2 KRTAP3-3 CNGA4 KRT4 ARSH ACADL ITM2A SPRR2A C1orf87 C1orf115 FRMPD1 ANO5 MYPN CYSRT1 DYDC2 CIROZ GDF5 SLC7A10 KRTAP9-8 SLC51B MRGPRE RERGL TRIM49 RASL10B SLC7A14 SMPX HBG2 NKAIN3 RBM20 TPM2 EFCAB6 TMEM213 MYL11 PCDHA13 PIGR ST6GALNAC1 RHBG KCNA7 PRR29 ELAPOR1 CRCT1 NXPE2 KRT35 SCN4A SFTA2 TTYH1 TCHHL1 RAB9B ANGPTL7 CLCN1 MARCHF10 PPP1R1B HHLA2 C6orf118 GALNT16 RCAN2 CFAP74 CCDC178 SORCS1 FXYD4 ATP2B3 NPY5R SELENBP1 ATP2B2 NIPSNAP3B SULT1B1 VEGFD CDNF ATP6V1B1 LGALS12 DIO1 KRT76 CRABP1 POPDC2 OTOP1 PPP1R9A KLK12 BMP5 GNMT KCNE1 CTTNBP2 FSD2 DAW1 HSPB6 GCKR LONRF2 ADH4 DYNLT4 ART4 TMEM72 CST4 ABCC8 ANGPTL1 GLOD5 CRACR2B PPARGC1A VWA3A SAMD5 CA3 ACTN2 LPL CACNG6 DNAI4 HMGCLL1 CFAP52 ASB10 KHDRBS2 MUC7 TSPAN12 CYP3A4 CHAD AGR3 TMEM182 SGCA DCT PIP HMGCS2 ATP1A2 C15orf62 MAB21L4 ADHFE1 PAX9 TEKT2 GPT KRTAP3-1 ENTREP1 WFIKKN2 ZBBX CXXC4 NRG2 LRP1B RNF183 TOGARAM2 FOXI1 SNX31 PCARE LINGO4 FAM149A PFKFB1 UGT2B11 SPHKAP GALNTL6 SBK2 KLHL40 ALOX12 COQ10A HRC TUBA3C IQUB CAPN9 DEUP1 PLEKHG7 SORBS2 CAPN5 FMO2 CARNS1 DNAAF8 SLC26A4 PEBP4 NXPE1 FOXN4 SLC13A5 UPK3A KRT36 KCNJ11 TMEM100 CACNB4 ERLN ERBB4 TTN BMP3 TGM3 UBXN10 HTN3 MYO18B XIRP1 FGF14 ROPN1B RORC AK7 LAMB4 LPO KRT222 FAM107A LRRC30 ARHGAP36 MYOZ2 GLRB SLC26A9 ZMYND10 SRL ADSS1 SLC13A2 KY CRNN CYP2C18 CA10 CHST4 ZSCAN1 NEK10 LDLRAD1 KLHL38 CYP1A1 GDF10 KRT13 CLCNKB MYZAP NRAP TRIM63 ITPRID1 CAB39L SCN7A RYR1 HPSE2 PLEKHB1 REN NWD1 PLAAT1 ACKR1 DTHD1 MYOZ1 PTPRT DPF3 MUC21 SCGB3A2 FXYD2
